Gene lists read by software from the paper's tables and supplementary files (Rummagene). Names were converted to human gene symbols, whatever the organism studied; row order is not kept.

Genes (43): ARAF, PFN2, TLN1, MYO1C, MYO6, ROCK1, GRK6, PKD1, ITGB1BP1, IKBKE, ITGAV, PPP2R5B, GPC6, S1PR2, RPS6KB1, PIK3C3, ITPKA, IGF1R, DUSP2, TSSK3, EEF2K, TIMP2, BMPR1A, DUSP26, RAC3, CDC42, EGFR, GRK3, RSU1, MYL6, DUSP5, NCK2, MAP4K3, PRKCA, PTPN22, ATR, CDK14, CAV2, PARVA, NCK1, FYN, PRKX, DNAJC6
Column: JCB_200901105.nxml--siRNA
Caption: were validated (sample images of selected validated hits are shown in Fig. S4 a). **Table I**  List of validated hitsProfilin 2DJC6IP3KANCK-αMXRA2PKC-αFRP1eEF-2KGPRK6CD51DFNA22PKX1BARK2A-RAFCDC42HsDUSPS1PR2MGC126288ICAP1SGK269MKP8NMIVps34PBPRAC3P160ROCKp70(S6K)-αCSC-21KGLKSTK22CNCKβERBB1ESMLCALK3PAC1SYNPR61BLYPCAVCD221RSP-1TLNIKKEPFTAIRE1

Genes (30): ARAF, PPP2R5B, ITGAV, PIK3C3, TSSK3, DNAJC6, PARVA, IKBKE, PEAK1, ITGB1BP1, ROCK1, RSU1, CDC42, TIMP2, MYL6, ITPKA, NMI, EGFR, IGF1R, BMPR1A, PRKX, RAC3, EEF2K, DUSP5, GRK6, DUSP26, MYO6, GRK3, S1PR2, CDK14
Column: JCB_200901105.nxml--Alias

Paper: PMC2728402
